Paper: PMC11201575
Source: Rummagene, which extracts columns of genes from supplementary tables. Genes are given as human symbols even where the study used another organism, and not in the table's order.

Column: cells-13-01067.nxml-Table_1-Gene
Genes (5): ACTA2 COL1A1 FAP FN1 COL1A2
